Paper: PMC5444488
Source: Rummagene, which extracts columns of genes from supplementary tables. Genes are given as human symbols even where the study used another organism, and not in the table's order.

Column: BCJ-2016-0822C.nxml--SLC
Caption: identification [51–53]. The known amino acid transporters and their main properties are listed in **Table 1**  Amino acid and peptide transporters and their propertiesEAAT3EAAT2EAAT1ASCT1ASCT2EAAT4EAAT5rBAT4F2hcGlyT2PROTGlyT1ATB0,+B0AT2NTT4/B0AT3XT2/B0AT3B0AT1SIT1CAT-1CAT-2CAT-3CAT-4LAT1/4F2hcy+LAT2/4F2hcy+LAT1/4F2hcLAT2/4F2hcb0,+AT/rBATAsc-1/4F2hcxCT/4F2hcAsc-2AGT1/rBATPEPT1PEPT2PHT2PHT1TAT1VGLUT2VGLUT1VGLUT3ORC2AGC1AGC2ORC1GC2GC1VIAATPAT1PAT2PAT3PAT4SNAT1SNAT2SNAT3SNAT4SNAT5SNAT6SNAT7SNAT8LAT3LAT4Cystinosin
Genes (64): SLC1A7, SLC36A2, SLC36A1, SLC6A20, SLC38A2, SLC6A18, SLC36A4, SLC7A6, SLC1A3, SLC15A3, SLC7A2, SLC38A1, SLC36A3, SLC25A18, SLC43A1, SLC7A5, SLC32A1, SLC25A13, SLC16A10, SLC15A4, SLC17A7, SLC7A10, SLC38A9, SLC7A8, SLC7A13, SLC17A8, SLC38A8, SLC25A15, SLC1A2, SLC6A5, SLC38A11, SLC6A7, SLC1A6, SLC7A3, SLC3A1, CTNS, SLC6A14, SLC6A19, SLC38A6, SLC1A1, SLC38A10, SLC6A9, SLC38A4, SLC7A9, SLC3A2, SLC6A15, SLC25A2, SLC7A14, SLC38A3, SLC7A11, SLC7A1, SLC43A2, SLC25A12, SLC38A7, SLC7A7, SLC17A6, SLC38A5, SLC25A22, SLC7A4, SLC6A17, SLC1A4, SLC15A2, SLC15A1, SLC1A5

Column: BCJ-2016-0822C.nxml--Acronym
Genes (35): SLC38A7, SLC1A1, SLC1A6, GIT2, SLC38A8, SLC17A6, SLC38A3, SLC15A3, SLC36A3, SLC1A3, SLC38A4, SLC38A5, SLC1A7, SIT1, SLC7A3, ORC1, SLC38A2, SLC17A8, SLC36A2, SLC32A1, ORC2, SLC15A1, SLC1A4, SLC15A2, SLC17A7, SLC38A1, SLC43A2, SLC1A5, SLC7A4, SLC25A18, SLC15A4, SLC38A6, SLC36A4, SLC6A7, SLC1A2
